Gene lists read by software from the paper's tables and supplementary files (Rummagene). Names were converted to human gene symbols, whatever the organism studied; row order is not kept.

Genes (5): RAF1, LZTR1, PTPN11, SOS1, KRAS
Column: 41467_2024_48662_MOESM4_ESM.xlsx-Fig_6-Unnamed_1; 41467_2024_48662_MOESM4_ESM.xlsx-Supplementary_Fig_39-Supplementary_Fig_39

Paper: PMC11101653
